Paper: PMC9470921
Source: Rummagene, which extracts columns of genes from supplementary tables. Genes are given as human symbols even where the study used another organism, and not in the table's order.

Column: Table1.DOCX-1-Gene_name
Caption: Click here for additional data file
Genes (10): BGLAP, CALB1, FGF23, SLC8A1, TNFRSF11A, TNFRSF11B, TNFSF11, TRAP, TRPV6, VDR
